Paper: PMC6128859
Source: Rummagene, which extracts columns of genes from supplementary tables. Genes are given as human symbols even where the study used another organism, and not in the table's order.

Column: 41598_2018_Article_31189.nxml--Gene_Name
Caption: protein abundance of proteins with annotated relevance to pain in human or rat (Table **1**)  The ranked abundance of proteins with annotated roles in pain in rat or human DRGNGFRPTGES3PTGDSGABARAPL2PRKACBCAMK2BPRKACACAMK2DPRKAR2BCAMK2GGABARAPPIK3CAPTGES2CACNA2D1P2RX7PTGR2CAMK2ATRPV1CAMK1DP2RY12PIK3R1CAMK1PTGS1FAAHPRKCDPRKAR1BPRKCIPRKCEPIK3C3PIK3R4IL6STSCN11ACACNA2D2PIK3C2ASCN9A
Genes (35): TRPV1, NGFR, P2RX7, PTGS1, PIK3CA, CAMK2A, CAMK2G, PRKCE, PRKAR2B, PTGDS, PIK3C3, PRKCI, PRKAR1B, CAMK2D, GABARAP, PRKACA, SCN9A, PRKCD, PIK3R1, CAMK2B, CACNA2D1, GABARAPL2, CAMK1, SCN11A, PIK3C2A, IL6ST, FAAH, P2RY12, PIK3R4, PTGES3, PRKACB, PTGES2, CACNA2D2, CAMK1D, PTGR2
